Paper: PMC10861213
Source: Rummagene, which extracts columns of genes from supplementary tables. Genes are given as human symbols even where the study used another organism, and not in the table's order.

Column: ACEL-23-e14037-s001.docx-0-Gene
Genes (5): TNFSF11, CDKN1A, MMP3, GAPDH, IL6
